Paper: PMC9849137 (part 1 of 3)
Source: Rummagene, which extracts columns of genes from supplementary tables. Genes are given as human symbols even where the study used another organism, and not in the table's order.

Column: 41587_2022_1397_MOESM7_ESM.xlsx-Serial-killer_genes-Gene
Caption: Of those gene sets regulated in a TEG subset-specific manner (CL4–8, 1**5**)  Conserved genes of the (serial) killer TEG signature corresponding to Fig. 5k. Genes with known or previously undescribed T cell function are highlighted in blue or green, respectively
Genes (61): NCEH1, URB1, C1QBP, XIRP1, FBXO30, IRF8, SLC29A1, AGK, TAGAP, SLC35E4, IMP4, SQLE, GPR18, VCL, ITPR1, HEG1, YBX1, BZW2, SERPINE2, YBX3, PA2G4, CD160, TRABD2A, BYSL, PKIA, ARHGEF3, NTRK1, CHD4, CCL1, AFAP1L2, CCT3, CLUH, ZBTB21, PRF1, DCAF13, BACH2, CRTAM, XCL1, XCL2, LRIG1, FAM3C, TBC1D4, SLAMF7, CDK4, UBASH3B, ATP1B1, IGF2R, KLF10, IL3, CCT4, PGAM1, POU2AF1, MYO1E, POLR3C, AMIGO2, EMP1, NFATC1, SNTB2, IARS1, CD55, PRKD3

Column: 41587_2022_1397_MOESM9_ESM.xlsx-13T_SEvsNE_DEG-Unnamed_0
Caption: between 10T- and 13T-cocultured TEGs (Fig. 6b, Extended Data Fig. 8a,b and Supplementary Table **7**)  DEG analyses and common genes corresponding to Fig. 6 analyses
Genes (1764): CDK2AP2, GLS, PGAM1, CNOT6L, FAU, NOL10, DUT, LTB, SRGAP2, NDFIP1, TMSB4X, SORL1, BMS1, IL23A, AKAP13, SGK1, IRS2, PSAP, NACC1, AK2, CCNG1, ERP29, ZBP1, SERINC5, IFNG, YES1, MAP3K8, CDC42SE2, LYRM7, VAMP1, RASA3, YPEL1, RRP1B, RCC2, DCTPP1, YWHAB, RPS19, ADAM8, SEPTIN1, LRRC8B, KBTBD8, LAPTM5, BMF, CBLL1, PNRC1, RAB29, MT-ND3, CPSF6, ANKRD33B, MAN1A1, ARID5B, DUSP14, TNFRSF4, GNB5, MAP3K12, MTERF4, GTPBP4, DHX15, AK6, WDR43, KCNK5, KRR1, NHERF1, NDUFAF4, DDX21, GALT, HMGCS1, FAM3C, PAG1, EVI2B, RAB21, ANKLE2, DDX55, GAB2, VDAC1, CORO1A, MTRFR, SYTL2, CFLAR, ABHD4, LAMTOR1, LRPPRC, STMN3, DHX58, SMDT1, PWP1, ADI1, PDCD4, KIAA0040, TGFBR3, WASHC4, SLC1A4, RHEB, KLRC1, UBA7, IRAK4, NPM1, GGA2, PIH1D1, USF2, ANKRD13A, TCERG1, SH3BGRL, RCAN3, RUNX3, SLC25A33, SINHCAF, MSL1, TIMP1, SLFN12L, INPP5D, RPL22L1, SH2B3, TRAF3, RNPEPL1, LGALS8, DNASE1, EZH1, RPLP2, CLEC2B, TMEM258, HINT1, CIB1, EIF2S1, PIAS2, ZFP90, TUFM, RAB11B, KLF2, FCMR, SPRY1, SYF2, RICTOR, TSR1, FAM89A, RBBP8, GLB1, ELL2, TAF10, R3HDM4, PDE4DIP, IKBKE, XCL2, APOBEC3G, ANKRD26, ENOPH1, N4BP2L2, TLE5, ODC1, BRD8, PHB1, ATP8B4, TTC7A, ASB8, TSPAN14, PDE4A, C12orf57, HCLS1, ZMAT3, CBX5, PDE6D, AIMP2, POLR3H, HSP90B1, PTPN18, MEI1, CNPPD1, RPS21, HPS4, RBM12, PRF1, RPS15A, TASOR, RGS1, THEMIS2, WIPI2, ERN1, CUTA, GIMAP1, ERO1A, GAPDH, LYAR, CD83, FUBP1, PRKD2, SLC44A2, DDX60L, RBMX, CMPK2, PSME1, RRM1, PITPNB, MOSPD3, RPLP1, KLF3, GIMAP4, TNRC6B, NFKB1, PKM, PIK3R5, RPL29, PRKACB, ARL5B, CYLD, RAB5B, RNF213, IGF2R, MRFAP1L1, MTHFD2, HS3ST3B1, MX2, MX1, HSD17B11, HP1BP3, CD58, HSP90AB1, YARS1, BTN3A3, TOMM7, MAP7D1, PSIP1, SPG11, CSRNP1, JUNB, RPL13A, LCP1, SAMD9, CEBPZ, FARSA, MRPL4, HDAC4, LARP1B, UTP14A, TLNRD1, CCR3, DGKA, CYBC1, RRAS2, EIF5B, LYST, HBEGF, H2AZ2, CIRBP, IDH2, AP1G2, CCL3L3, CMC2, ZNHIT1, SNX5, GNG4, ITM2B, S100PBP, ICAM2, G3BP1, TMEM140, ARID4A, KDM5A, ZNF33A, TES, RBPJ, TET3, ARHGEF3, CD80, MIEF1, CD8A, MTIF3, RNF19A, ZDHHC9, SLC1A5, DNAJB1, LDHA, PTBP1, MRPS5, SLC35E4, GNLY, TIAL1, ZC3HAV1, TPI1, CD69, SLC25A45, RPL10, RUBCN, STK10, DNAJA1, BAZ1A, HIVEP3, SLC7A6, NOPCHAP1, GGPS1, CCDC86, CYTIP, HSF4, PLD3, UCK2, TSLIG3A, SELL, S100A11, CAPNS1, IFRD2, ASAP1, NOC2L, SLC27A2, KIF21B, EMP1, PTGER2, CYFIP2, MT-ATP8, FOSB, GADD45G, GIMAP8, OAS3, ARHGAP21, NUP62, TOMM40, STRBP, RACK1, SERTAD2, POLR1B, ATRAID, EIF4E, ABCE1, PGGHG, FOS, CD37, VDR, RPL41, SNRPB2, C16orf54, NUP58, GOLGA4, ERMP1, TRANK1, PDE12, TRIM14, YBX3, FYN, ARHGDIB, MPHOSPH9, LY6E, EIF4A3, PTPN1, TRIB1, ING4, CLUH, SLC38A1, VPS11, DUSP6, CCND2, WDR77, SPINK2, ATP1B3, YPEL2, STARD7, THEM4, CAMK2D, BCL2L1, GPAT4, FOXP3, ZNF451, PPT1, MAP4K2, SLC35F2, MAP3K1, ISG20L2, PIK3CD, TRADD, TUBA1A, TMUB2, RPL18A, OST4, UBA52, CENATAC, MAPKAPK2, BZW2, RPS29, NCOA2, ITGA5, CCR2, NMRK1, ACAP1, NFIL3, MPHOSPH8, LRIG1, H4C3, DPP7, MRPL36, ERGIC3, TUT4, HELZ2, DCAF8, HSD17B12, B3GNT5, EMB, ATXN7L1, CSAD, LRP8, KDELR1, IFIT1, ANKRA2, GOLGA1, RPL13, MCUB, ZBTB20, YWHAG, HIVEP2, DNAJB11, KCTD7, PLEK, RNF170, RPS20, TBX21, ESYT2, SELPLG, CTNNB1, BIN2, RPS6KA3, HSP90AA1, SSR2, CCL4L2, SDCCAG8, IL21R, RPS12, HPCAL1, FAM78A, PAIP2, CHD1, NCKAP1L, CCAR1, CD40LG, ID2, REX1BD, TUBB, CHMP7, PML, SLC20A1, RYBP, NAB2, EIF4B, CDKN1B, C1orf56, ALCAM, ARRB2, PCMTD1, ILK, SEPTIN11, HEATR5B, BOP1, PCMTD2, EIF3B, TBC1D10C, SNRPD3, CRY1, JAK1, ABCF2, KPNA2, JUND, YRDC, ECH1, VPS52, WBP2, RPS23, PARP8, HOPX, SLC7A1, CDKN2D, SEMA4D, NMT2, ACAA1, NDFIP2, KIZ, NLRC3, DCLRE1C, KAT2B, CD70, IFITM2, SELENOK, OTUD6B, CAMK1D, NUCB2, CCL3, TNFSF14, PCM1, OGT, SLAMF1, CSK, EBNA1BP2, USP12, RPL12, ST6GALNAC6, TRIR, IARS1, CHKA, HMGB1, PFKP, TRIM38, PTCH1, KLHL5, GRK2, MCOLN2, IFIT3, GZMB, IL18RAP, SMC5, CAMK4, S100A4, STAT5A, HNRNPH1, PCNX2, ZC3H15, TECR, LRRC37B, UGCG, NIPA1, PTPN22, GANAB, SERPINB9, SPEN, NAA20, ADAR, STK4, EEIG1, CASS4, LRRN3, WSB1, RPL31, RPL19, DEF6, MT-CO1, MZT2B, UNC119, GRN, CCT3, NADSYN1, IVNS1ABP, NHP2, MAP4K1, KCNAB2, IL3, IDH3A, DUSP4, SLCO4A1, SEH1L, IPO7, SIAH2, PLK3, LCK, RPS28, HEBP2, IL16, PAPOLA, UTP3, GOLIM4, APPL2, OXA1L, PPTC7, NEDD9, ARHGEF1, ZEB2, ECE2, RPL23A, AKTIP, HSPA9, PDE3B, MBNL1, IL32, CENPK, TNFRSF9, PHKB, ZBTB32, PRDM1, MAP3K3, RPS18, XAF1, VASP, WDR11, PLEKHB2, MINDY2, GART, STARD4, BAD, BTBD19, PRKCB, AGO2, TRABD2A, CDC14A, RPF2, URB1, SNRPF, DPEP2, SELENOT, MGAT4A, MAPK1IP1L, EPB41, ITPRIPL2, SLC29A1, DCAF13, RPS25, CD3E, GBP2, SBDS, DENND3, FLT1, PTGER4, CKS2, CRTAP, CRTC2, GFOD1, TMEM59, LARP4, MXD4, FLI1, IMP4, ETF1, LIMD2, UBE2W, MAP4K5, HMGCL, ARHGEF6, SLC25A22, SKAP1, NOSIP, PNO1, PASK, RPS3A, DCAF11, DNASE2, UBASH3B, SIRAL2, APBA3, GIMAP7, TNK2, FOSL2, ITGB7, E2F4, FBXW2, PPP1R15A, SDC4, SNU13, NDUFS2, DNAJC4, TMEM33, ZNF593, FYB1, MAT2B, SLC7A5, TMX4, ICAM3, EIF3L, ANKZF1, TRAPPC6A, CLASP1, MDN1, RRP12, APBB3, SMAP2, ICAM1, GIGYF1, WDR82, SUSD6, SLA, OS9, DYRK2, HLA-E, FTL, DGLUCY, FMNL3, CCND3, MXI1, NSMCE1, MAX, HRH2, ZBTB21, OXNAD1, GPD2, RETREG3, SERTAD1, H3-3B, SLC38A10, FAM8A1, SELENOI, COX6B1, TYK2, PECAM1, TDG, PPA1, EIF4G1, HEMK1, C21orf91, ABHD14B, S1PR4, GCC2, PTPN4, TMEM106B, PPP4R2, NIPAL3, RPS16, CREM, ALG2, KAT6A, MCM7, TRIM21, PAK1IP1, TBC1D2B, KDM5B, MAPRE2, UCHL3, RRAGC, NUCB1, ZNF827, PCBP1, CORO7, FOSL1, LITAF, NBR1, TRAT1, GADD45B, NIPA2, AEBP2, RPS14, GLRX3, EIF2AK3, TMEM71, ARF4, SFI1, TRIM56, SRGN, SIDT2, NOP10, RPS4X, IFI44, POLR2H, FLOT2, PKN1, ARRDC2, CLCF1, RRP1, THYN1, CREG1, NIFK, DPP8, CD74, NFE2L2, KLHL24, TMEM88, MKNK2, NXT1, IL10RA, HLA-C, ACSL4, NAMPT, ACTG1, NOL6, H1-10, RPA1, DPH2, SAMD9L, NAGK, BCL2A1, ATPAF1, GIT2, GCNT1, TMEM219, HNRNPR, TMEM70, ZNF362, CERS6, UBQLN2, NUMA1, MECP2, ARL6IP5, TPM4, TC2N, CPNE1, LAT, DPP4, WDR1, RPS27A, DDX3X, EML4, MAT2A, PIK3IP1, NR4A1, CHSY1, S100A10, ATG16L2, VPS28, IL2RA, PAN3, DCTN2, RDH10, DGCR6L, BTG2, RPL9, KHSRP, RNF166, AK4, KMT2A, CAMKK2, ADGRE5, NFKBIA, PCSK7, GLRX, ELOC, NTRK1, IP6K1, TIMM23, NAA38, EIF2AK1, GLG1, HK2, HLA-F, SIPA1, NAF1, KLF10, IRF7, WIPF1, TADA3, ODF2L, TNFRSF18, UTP4, ZMYND8, RCSD1, UBL3, NETO2, COPRS, TIMM17A, DDX17, SERINC3, SNRK, LAIR1, ATP1A1, GNL3, UBE2L6, PELI1, CDK4, EDARADD, TNFRSF25, CDC42EP3, SETDB1, GEM, MDFIC, TRAF4, CD5, SHKBP1, ZNF652, GSDMD, NCEH1, IER5, ZKSCAN1, KIAA0319L, TARS1, NSUN2, TBCD, BNIP3L, NBPF12, RBM17, RFK, MPP1, UGP2, ANAPC5, RPL36, IFI44L, HACD4, GNAI2, PDCD6IP, RSAD2, CTNNA1, SPAG1, KBTBD2, NCDN, PTPRE, TRAF1, SFPQ, SNX10, CTPS1, HERC1, CFAP20, MED15, NCBP2, PGLS, CCDC28A, MRPS35, PCBP2, IDI1, TRIM33, RASSF3, HSPA5, IGBP1, SRM, CBLB, RXRB, PNISR, NOP58, RPS11, ARHGEF2, RCL1, PPAT, ADO, WASHC3, TENT5C, PRPF6, CD53, CCL4, FIBP, STK26, GPSM3, TXNRD1, CLSTN1, STX11, UTP20, RPAP2, TIA1, MAPRE1, WDR12, ARPC4, SNAP23, SYNE2, CBLN3, YPEL5, NFKB2, SFXN1, KIF2A, CDIPT, PTPN11, SMC6, PDE7A, PPIB, BCL3, CEP120, DUSP5, YWHAQ, PIP5K1B, MAN1C1, EIF4ENIF1, IER3, DNM2, DDX18, MR1, MYO1E, TRMT10C, KHNYN, ZNF791, PXN, SNAP47, SRSF7, RAP1A, RSRP1, PLCB2, METRNL, HNRNPK, ISG20, ZFP36L2, ZDHHC12, STK17A, CYCS, SLC12A6, YWHAE, SP100, NUCLEOLIN, ADH5, IL10RB, ARHGAP1, PPAN, SLC12A7, COTL1, ARHGAP9, EXOC3, NOLC1, APOL3, NINJ1, PHIP, SASH3, GADD45A, CDC42SE1, AMIGO2, TXLNG, NAP1L4, MITD1, SQLE, EPOP, HBP1, SNRNP200, CHUK, SRPRB, HEATR1, VPS39, EIF3J, SLAMF7, SUSD3, CD82, YIPF4, OGA, ZNF217, PRKD3, PMAIP1, RPL28, MRPL32, DSTYK, GMFG, CD52, CTDSP2, ZNF706, RTCB, CEMIP2, HLA-DPA1, S1PR1, HSPA8, TXN, RPIA, SERPINE2, CD226, PSME3, VPS13C, TFB2M, SHISA5, PHC3, DHX9, RPL18, TIPE1, TPP1, RASAL3, GRPEL1, PIGX, BCCIP, VMP1, STAT2, PHF6, TGFB1, GNPTAB, PFDN5, OAS1, HNRNPUL1, CHD4, HPS1, OTUD1, BCL2L11, ATP13A3, CD4, RNF149, GPAT3, MAK16, ACSS1, RNF167, ZNF33B, PARP9, HELB, SEC61B, ENTPD4, ANXA2R, SMAP1, TAGAP, TTC9C, TNFAIP3, DUS1L, FMNL1, POLR1F, P4HA1, GPR18, AKNA, SNX20, AMD1, RAB8B, TNF, HEG1, RGS10, PARP4, FDPS, ATP2A3, AKAP9, CSF1, HNRNPF, MKRN1, CTDSP1, NIPSNAP1, HTT, SLC35H1, PSME3IP1, CASP8, SAMD3, RAB1B, BPNT2, SMAD2, PUS7, SACS, PYHIN1, FUS, RPL35, RIOK1, OSM, SDCBP, SOS1, WDR3, ZFP36L1, SCAF11, RTP4, CD55, PDE7B, MAVS, IKZF1, EIF3H, KIF22, HERC5, SLC4A7, ORMDL3, PLD6, DHRS1, PPP1R7, GPRIN3, HIGD2A, ADD3, NR2C2, DHRS3, RPL21, SMAD3, RHOH, SMARCA2, UQCRB, GPATCH4, KIF1B, SNX3, RPS24, LRP10, SUN2, RBM8A, LTA, STAT1, PFDN2, SRSF2, CDV3, HLA-A, CCL1, ARID5A, MAP2K3, CRTC3, BTG3, SDHA, PA2G4, TECPR1, CIRSR, BPTF, CHST12, SKA2, PLAAT4, LETMD1, PRNP, CXCR4, POLR1G, TSC2, NR4A2, PRKX, RPS15, SH3BP5, TESK1, SUPT4H1, SYNE1, WAS, CAPN2, LBH, PHLDA1, MAN2C1, AGFG1, ANKRD12, RFLNB, PPP1R16B, TET2, UBA3, GABPB1, ZC3H12C, IL7R, PARP15, MAF1, IQGAP2, TMC8, CARD8, CAPZB, NLRC5, MRPS6, LYPLA1, DYNC1H1, TRIM8, MARF1, TNFSF10, UBL7, SEPTIN9, DDX10, PYCARD, GPR155, POMP, SKI, TMEM50B, NLRP1, ZC3H12D, CCT2, PPM1K, UBIAD1, EGR2, PHLDA2, RPS6KB1, TPGS2, RANBP1, SIPA1L1, ATG2A, EVL, CLSTN3, BRIX1, VDAC3, ATM, SMC4, RAN, TMEM63A, PRELID3B, ADK, EEF1D, ELMOD3, SLFN5, PAM, TUBA1C, RPL38, MRPL3, QSOX2, BYSL, PEAK1, HAVCR2, ATIC, RPP40, SPOCK2, TRNAU1AP, CTSS, SYTL1, SARAF, ILF2, NKTR, DCAF4, RPL27A, FLYWCH1, TNIP3, PPP1R15B, CKAP2, C1QBP, LRRFIP1, GK, CD200, RPUSD3, DRAP1, ATP2A2, CCDC69, IFI6, WAC, BHLHE40, AFTPH, TGIF1, RBL2, RASSF5, ANGEL2, NAPA, WARS1, CSF2, SPTBN1, PRMT2, AK1, MRPS21, SNTB2, HNRNPA2B1, ST3GAL1, PLCG1, LGALS9, MIA3, CDK6, VCL, NAA15, PRDX5, IL13, GEMIN5, CIDEB, RPL11, FAM111A, TNFRSF1B, PARK7, EEF2, TOP1, ZNF638, SLC35D2, VAMP8, NFKBID, ADCY7, VPS26B, JAK3, CYTH1, SYNRG, MRTO4, IFIH1, PAN2, GPBP1, CD2, FBXO30, CD109, NOL3, CAPN15, TRAF3IP3, CTC1, KLHDC3, HLA-DRB1, RPS3, RPS27, AKAP1, STK38, PPP1R3E, RRP9, SRSF11, ARHGAP30, CCT6A, RPS2, HNRNPLL, RPL3, TNIP1, SH2D2A, ARL4C, CAMK2G, AGK, TDP1, HSPD1, UTP11, UBC, CALCOCO2, EGR1, VSIR, FLNB, RGS16, UFC1, CPD, SET, RHOG, GNL2, EEF1A1, MADD, S100A6, CLK1, CDKN1A, CSRP1, MAF, APOL6, COX20, REL, EIF3K, NMD3, URB2, SLC3A2, IL4, RPL37A, GIMAP6, LSP1, TMEM204, MAPK6, DKC1, MTMR2, RCOR1, RETREG2, AFAP1L2, SQSTM1, BIN1, UFL1, KDM6B, MARCHF9, CRYBG1, TPT1, KIF3B, DIMT1, MT-CO2, GLUD1, GSTK1, PRDX1, ITPR1, UTP18, DUSP16, SP110, PXK, ITGAL, ELOA, TRAF5, TRABD, WNK1, CCT5, NR4A3, CDC25B, ERAP2, FASTKD2, DDX5, RBM3, ADAT2, UBR2, ALOX5AP, BTN3A2, IRF8, ENTPD1, FABP5, TCAF2, TFAM, RABGGTB, POLR2K, TBCC, RPL30, PAXX, GSPT1, OPTN, PPP1R2, LRRC59, RPSA, FAM107B, TACC3, PKIA, USP28, INPP1, OTUD4, CDK5RAP3, AP4B1, NHLRC3, TM2D3, CYSLTR1, RAB11FIP1, DOT1L, NUDT4, LPIN2, GRAMD1B, ITGA4, RPS5, SCD, HPRT1, CALM2, MEN1, TMEM156, DCUN1D3, POLR1C, RPL34, UFM1, JUN, SHC4, BACH2, DENND10, PSMA7, ZBTB44, DHX33, TASOR2, CCT4, HTATIP2, NFAT5, CRBN, NF1, ECD, ENO1, CMTM7, RHBDD2, PPP1R9B, SLFN11, MARS2, PPWD1, AKAP11, TMEM245, HSPA4, UBXN1, RAP1B, MYO1F, TRAFD1, PPP2R5C, YBX1, CREBL2, PDE4D, GOLGB1, CDC123, UBXN4, CENPV, SLC39A14, MPHOSPH10, MYBBP1A, MAU2, RPS6KA5, NELL2, RNF44, MAL, STK17B, LMNA, WASF2, BTN3A1, UBA2, TSPAN32, ABTB2, RPS9, FAM117A, STING1, KIDINS220, AQP3, RPS27L, CMIP, TIMM8B, SPG7, TFRC, SLC16A1, MAMLD1, SAMSN1, WDR48, CYTH2, SPSB3, NOP2, MLLT6, EIF1AX, SMCHD1, PSMB8, MPV17, MIS18BP1, VAMP4, EIF5A, SLIRP, ZNF655, SMPD1, PSMD13, B3GALT6, RPL39, NARF, IRF4, FKBP4, ABLIM1, EIF3A, ITK, BLTP1, OASL, GBP4, RPL14, CAST, DCUN1D5, RESF1, PTAR1, CD28, CCT8, LAG3, POU2AF1, SRPK1, DIAPH1, IRF3, XCL1, HIF1A, RAB10, TMEM64, TBC1D4, DAZAP2, CHORDC1, SERBP1, CD59, METAP2, CD44, SRF, ZBED2, PHYKPL, RPL8, ZNF664, EIF3F, PTRH2, HDAC2, ATP5MC2, DRAM2, DEDD2, MYC, MTPAP, PARP10, ZSWIM6, IL12RB2, PHF12, SAP25, ZC3H6, IKZF3, ATOSA, GNS, ACTB, AHNAK, DNAJC2, PIP5K1C, MTA1, UNC13D, TCF7, UTP25, FNBP1, SAMHD1, HSPH1, COX4I1, ESF1, GRAMD4, NIP7, KIF21A, ARID2, PRKCQ, UTP15, SMS, PIM3, ITM2A, SMIM15, SF3B1, PARP12, DNMT3A, EIF4EBP2, FXYD5, OSBPL3, TAF1D, PAICS, XIRP1, GSDMB, CNN2, RAD54L2, EED, MAN2B2, NOP56, HNRNPC, SLA2, RABGAP1L, KRCC1, PDCD1, MT-CO3, PLAGL2, RASGRP2, GFM1, NOP53, TNFSF9, C11orf68, DDB2, ATF7IP, ANKRD13D, CCSER2, RPS13, LUC7L3, VPS51, BZW1, RPL22, RGCC, IL2, CMTM6, NOP16, GBP5, DOCK8, EID1, CRTAM, ARFGAP3, APOL2, CEP192, NCF4, CREBRF, CRLF3, COX7C, TSC22D3, EIF2AK2, RPL37, NECAP2, PTMS, IQSEC1, SOCS1, PSMB9, P2RY8, ADA2, DOCK11, NOP14, SLC43A3, EGR3, RSL1D1, OCIAD2, ANXA1, TNFRSF14, ASAH1, YPEL3, CALCOCO1, FTH1, PTTG1IP, LIF, PUM3, NSD3, BLTP3B, HERC6, UBE2N, ISG15, MPPE1, DNTTIP2, XPC, OAS2, TRA2B, PBXIP1, ARHGAP45, TRMT1, GYPC, PMM2, UCP2, RILPL2, ORAI2, SLC35E3, RAD9A, RASGRP1, VDAC2, PPP1R21, ADD1, HECA, FKBP8, SMOX, RNF103, HNRNPAB, SEPTIN6, PPDPF, DDX60, FASLG, SNRPD1, LNPEP, ST6GAL1, C6orf89, SIGIRR, KLF9, APOBEC3H, UTP23, ZBTB25, PTPN7, SLC25A32, SMARCA5, TXNIP, RPL35A, SCAMP2, ETS2, DUSP2, METTL1, SLC25A6, UPF3B, SH2D3C, SEMA7A, KLHDC2, TCIRG1, SRSF5, ATP1B1, KLF13, INPP4A, TGFBR2, PANX1, BIRC3, SH3BGRL3, BAIAP2, LARP1, ETS1, SYNJ2, RRP15, BCL11B, PPRC1, HMGB2, BROX, GIMAP2, WDR36, CASP2, SRGAP2C, JARID2, CANX, CRIM1, STX3, MFSD2A, POFUT1, NFE2L3, LRCH3, ATG16L1, NME1, PICALM, DENND1C, FAM241A, NFATC1, CCM2, FASN, FGD3

Column: 41587_2022_1397_MOESM9_ESM.xlsx-10T_SEvsNE_DEG-Unnamed_0
Caption: between 10T- and 13T-cocultured TEGs (Fig. 6b, Extended Data Fig. 8a,b and Supplementary Table **7**)  DEG analyses and common genes corresponding to Fig. 6 analyses
Genes (1513): FAM111A, SF3B1, RPL28, PGAM1, ANAPC5, LRRC37B, EMB, TSC22D3, ODC1, SMARCA2, GRPEL1, ZNF451, ESF1, NKTR, VMP1, MAL2, CD3E, RPL11, GBP5, AMD1, MAP2K2, PCBP2, SDCBP, CYB5D1, RPS29, GGA2, PNN, TRAT1, ID2, ORMDL1, GCC2, ARSA, TMEM106B, ADO, CANX, STAT2, ARHGEF1, PXN, IRAK4, RBBP8, S100PBP, MRPS5, DNMT3A, PFDN2, AK2, SNX20, NHERF1, OTUD4, SLC38A10, DPP8, ST6GAL1, RPS2, HSPA9, GYPC, CSRNP1, TAPBP, ARF4, SLC16A1, CEBPZ, USF2, SEPTIN6, NOP58, EDARADD, RHOH, DNAJA1, P4HB, CBFA2T2, GNA13, HLA-F, CD28, LRP10, PPP1R1B, CIRSR, RBM12, MAPK6, DYNC1H1, PRSS23, GPATCH4, NIPA1, YPEL2, SLC3A2, RBL2, ZC3H12D, RCL1, TIMM23, GNAI2, CDK2AP2, NF1, CASS4, SARAF, PPP2R5C, C2orf68, ZNF652, HK2, BACH2, SAMHD1, ZBTB1, NDFIP2, YIPF4, IL16, BRIX1, CIAO2B, PFN1, LENG8, EVI2B, SERINC3, KLHL36, MAP4K1, PRKCQ, MYH9, EVA1B, SLA, SLC35E4, PKN1, NFIL3, RPL18A, GADD45G, ICAM1, CA5B, RPL10, NBPF19, PARP15, SPN, ADCY7, RDH10, JAK3, RNF157, KIF22, TMEM123, TBC1D4, PRDX1, ATP2B4, ACAP1, MCUB, PCNX2, TNFRSF1B, NEDD9, MSMO1, GATAD2B, CD44, ORAI3, MAK16, ITGB7, ATP13A2, FAM78A, HEG1, TET3, NKG7, SEC61B, APOL6, TSR1, CDR2, KLF13, EVI5, FLOT2, MFHAS1, FBXO30, AGO2, PPP1R12A, RHEB, KRT7, PRNP, CLEC2D, RPA1, GLCCI1, TFRC, NR4A2, NBR1, S100A16, NDUFB5, NTRK1, HLA-A, BTN3A2, RESF1, CDK5RAP3, MRPS35, GLUD1, CSF2, EGR1, EIF4B, CXCL17, PRKCH, XRN1, RAP1B, MOSPD3, PEA15, DHX33, SFXN1, LNPEP, C12orf57, PARP12, PPA1, LCK, POLR1G, TRIB1, PAN3, GCNT1, GRK2, CRTAM, EIF2S3, PKIA, IL4, VCL, DUSP4, TCEA1, CLK1, INPP5D, PARP8, DDX21, SRPRB, SLC38A2, UNKL, AGFG1, NARF, TRMT10C, TMEM219, UTP3, ULK1, ARL5B, SPTBN1, DPEP2, SEMA7A, UTRN, ABCD2, RSAD2, EIF2AK3, LTA, ARL6IP5, LRRFIP1, ATG2A, TNFSF9, SCYL3, PDE4DIP, JUND, MYO1E, GPAT4, HNRNPD, CD109, PRKACB, NBPF11, NAMPT, NOP53, SMC5, RAB5B, ITGA4, RASAL3, CYTH1, RSL1D1, HIVEP3, PKM, POLR1B, BHLHE40, SACS, PTPRE, ABHD4, EXOC3, SLIRP, CASP2, PXK, OS9, MT-ND3, CRIM1, PRKX, PCNX1, IL2RA, CBX7, SLC29A1, APOBEC3G, CD160, EIF3F, PLAAT4, CALCOCO1, ZMIZ2, KIF21B, RILPL2, SEPTIN9, TMEM204, GSDMB, POU2AF1, VAMP4, UQCR10, CUL4B, CMC2, JAK1, NBPF12, ANKRD33B, OCIAD1, RPL41, LARP4, BIN1, PRMT2, SYNRG, ANTXR2, HNRNPAB, BZW1, TGFB1, GRAP2, FABP5, MARCHF9, CD52, SEC16A, SLC7A1, S100A14, EML3, KANSL1, SPSB3, TMEM245, OTUD1, ZKSCAN1, RCAN3, DDX5, ETS1, ARL6IP6, NPEPL1, TNF, GRAMD4, RARG, PTP4A2, TET2, ANKRD13A, PCYOX1L, PSME3IP1, APBB3, OPTN, FOSL1, HSP90B1, NSD3, S100A6, GIMAP1, WDR81, REL, MRPS6, SIAH2, KHNYN, SLC33A1, LPIN2, TIA1, SYTL2, TES, SAMSN1, MAPK1IP1L, TIMP1, CDK13, PPP1R3E, SSR4, DENND4C, RXRB, FTO, ANP32E, FOS, NDUFB2, CD53, LAIR1, ZNF91, KCNK5, LITAF, CYBC1, NOP56, ITGAM, DUSP6, TRAF3, DUSP14, ENTPD4, ILK, COPE, TACC3, DNAJC4, KDM6B, MAL, ZNF791, MIS18BP1, GNG4, PPP1CA, PHLDA1, NUMA1, RFLNB, SPG7, SNRPF, SERINC5, WHAMM, CCNG1, DNAJC2, SS18, FKBP4, CCM2, SYNJ2, MECP2, PDCD1, DEDD2, MGAT4A, ARHGEF3, ATOSA, SBDS, IFNG, GTF2IRD2, CYLD, CAMK2G, ARHGAP30, IRF3, NMRK1, CXCL8, DCAF8, PDE7A, MT2A, ITM2B, HEATR1, CCL3L3, ZMYND8, HP1BP3, WASF2, FMNL1, ACSS1, FCMR, GIGYF1, CCND3, TNFRSF14, KIAA0319L, VOPP1, ABCA7, CFL1, LUC7L3, TPI1, DCAF13, TRIM56, UTP4, UFM1, CTSS, S1PR1, ARHGDIB, PRR12, GNL2, SLC7A5, TRIR, TMSB4X, IMP4, TSPAN18, MAU2, TXNIP, GPRIN3, TMX4, TRA2B, CFLAR, ERO1A, ATRX, RASSF1, IGBP1, CRBN, XCL1, SPRY1, RGCC, KLF9, TAP1, CMTM7, TRANK1, CKS2, SUSD3, CDKN1A, KMT2A, SAMD9, GBP4, MAP2K3, ILF2, IARS1, TOM1L2, TNFSF13B, PCMTD1, VPS28, PTP4A1, CD200, RAB11B, MAML1, RINL, RASSF5, ANKRA2, PLCB2, RIOK1, CDC50A, TMC6, PPP1R9B, HSPD1, SPAG1, SLFN5, DOCK10, DAZAP2, AKTIP, EEF2, ABTB2, MTHFD2, SLC35E3, ABHD17A, TPP1, ZBED2, GNLY, ANAPC2, HCLS1, ADAM8, SPG11, LIF, RPS11, MRPL32, METTL1, SLAMF1, PUM3, JUN, RUSF1, ARHGAP45, SLCO4A1, TNK2, DCUN1D3, FRMD4B, CCSER2, MAX, NUCLEOLIN, RABAC1, NOP10, USP21, TRIM46, PPP1R15A, AGO4, VPS39, SLFN11, SERPINE2, SNU13, MYO1F, SRSF11, CD47, PLEKHD1, SRSF7, MAPK1, SH2D3C, PSMD13, PARP4, CDK6, TTC39B, RPS15, SCAF11, EP300, GALT, PRKD3, S1PR4, PRDM1, RPL13A, TRAF1, NUDT4, CLDND1, HMGCS1, MPV17, ARGLU1, UCK2, HS3ST3B1, XAF1, EIF2S1, KLHDC2, SESN1, SRP9, IL21R, NIPAL3, IFRD2, NECAP1, IQGAP2, SHC4, NLRP1, DCAF7, NFAT5, YWHAB, PPP4R2, HSP90AA1, DDX6, OSM, TUT4, SCD, RPS3, NOLC1, BTN3A1, RBM8A, WASHC3, GAK, MAT2B, CCT3, BPTF, ODF2L, UTP11, ZNF276, NUCB2, GLG1, CTNNA1, SMIM15, PTPN7, SMC4, DENND3, RCSD1, IER5, WDR74, BANF1, PPP1R2, CCR2, ARID5A, RIC8A, SEC24C, LDHB, ING4, CLSTN1, RPS15A, CLCF1, RRP9, CREBZF, INPP4A, GFOD1, GSPT1, ARFGAP3, FYN, CREM, S100A11, DOCK8, ATP13A3, IKBKE, DNAJC13, RPS8, PTGER2, CCL4L2, TRABD2A, HNRNPA2B1, ATF7IP, ARPC5, RPL37, OAS2, TOMM40, AIM2, UBE2E3, RPS28, COX7C, ATP8B2, IGF2R, EHD4, HNRNPUL1, NAGK, MKRN1, SUN2, SEH1L, SQLE, SCAMP3, RICTOR, TMEM63A, TTC7A, ESYT2, RPL29, IRF4, METAP2, DCTN1, JUNB, ICAM3, AQP3, PCM1, VASP, TNRC6B, HVCN1, NLRC3, RPL22L1, SLC35F2, XCL2, NFKBID, TUBA1B, TBC1D17, KYAT3, EGR2, RGS14, RPS25, GIT2, RPL9, FURIN, FAM153A, ECE2, TMEM200A, UTP14A, CD48, RRP15, CXorf65, TIMM8B, SH2B3, TMC8, RNF170, WDR11, GCHFR, CYBA, UBE2L6, CAPNS1, LTB, GADD45A, JARID2, RNF149, EPB41, FBXL16, NBEAL2, GPAT3, TBC1D2B, DGKA, SNX3, ELOC, RASA3, HEXD, NRDC, DPH2, ATP5MC2, TEX261, PARP9, PLEKHO1, TMEM70, NXT1, WARS1, EED, TCAF2, SON, MITD1, WDR82, ZNF121, NOSIP, SP140L, NME1, YES1, SPOP, SAMD9L, CHST12, KLHL24, OXA1L, ABLIM1, SAP25, ERAP2, ANXA11, GADD45B, FKBP8, ZC3H12C, ARFGAP2, RABGGTB, NCDN, NPM1, TNIP3, RGS10, LSP1, MARF1, HSD17B11, CLSTN3, ST6GALNAC6, ATP2A2, TIAL1, ANKRD13D, SRGAP2, SMS, PRKCSH, ELL2, KPNA2, CCAR1, CCL3, VAMP1, ZBTB21, SLFN12L, NFKBIA, PRRC2B, WAC, HBEGF, SLC12A7, ATM, NFATC2, VDR, AP1G2, CD55, BCCIP, PELI1, PLAGL2, PNRC1, D2HGDH, BYSL, EIF3H, MICAL2, PTGER4, CTBP1, TOP1, SRRM2, MAMLD1, BTG3, RRP12, PDE4D, MPP1, FXYD3, TRAF5, SMCHD1, APBA3, ABCD4, UNC13D, XPC, IL2RG, RAB8B, CCT2, HPS4, PHF12, CD82, NOP2, SERBP1, HERC1, TMEM140, MX2, FASLG, KLRC1, TNFRSF18, EIF2AK1, ADD1, FAM217B, CPNE1, SASH3, NAP1L4, SOS1, B3GNT5, ZNF275, RBMX, TRAF3IP3, PRF1, POLI, PLCD1, OTUD7B, CDKN1B, UPF3B, UBA52, TUBA1A, ZNF33B, SOCS3, PLD3, MAP3K1, SMAP2, WSB1, DUSP5, PASK, KLHDC3, UBL3, ZFP36L1, PPTC7, ITGA5, CCDC69, RPL30, RPS14, ZFAND5, MAF, RAD9A, SPAG9, KLF2, NMT2, TNFSF10, HLA-E, CRYBG1, KLF3, HRH2, C21orf91, GEMIN5, WDR36, VPS13C, TGFBR3, PNO1, SLFN13, CAMK2D, RASGRP2, KIF21A, PNISR, NOP16, TRAF4, MAP3K8, NCF4, CDC25B, CARD8, ACSL4, VPS52, PRXL2B, SMIM7, ZNF292, SLC43A3, ZC3HAV1, SH2D2A, BCL2A1, PUS7, GSTK1, CD4, BTG2, PAG1, CD24, SDCCAG8, FLNA, NCOA2, ORAI2, SDC4, TNFRSF9, NFKB2, PPM1K, RPLP1, TBCD, SLC44A2, NHLRC3, HEMK1, PRMT2IP, CCL4, TXK, ITGAL, DCUN1D5, CPD, STK17B, SRGN, DPP7, NOP14, PURA, C11orf21, HLA-C, ZBED5, TNFSF14, USP12, GAB2, HSF4, BMF, CRY1, WDR12, PTBP1, AGK, EIF4E, BRWD1, HSPA5, CCNG2, TBCC, TYK2, CDC42EP3, FMNL3, STMN3, CASP8, SPNS1, HINT1, DNM2, HOPX, GNL3, VPS51, VSIR, NFKB1, GPR18, PCMTD2, SNRPD1, C6orf62, KLF10, SSR2, ANO9, GOLIM4, SIPA1, ZNF217, ZMYM3, C2CD5, CNOT6L, PNPLA2, EBNA1BP2, PLK3, FOSL2, SLC7A6, CD74, SFPQ, PDE3B, TMEM71, TAP2, CEMIP2, FLI1, ARID2, MAFF, SELPLG, NHP2, ARRDC2, P4HA1, EXOC1, MPPE1, ZC3H6, CHMP7, STING1, CD69, ABCE1, UCP2, TMEM64, AMIGO2, OST4, MTERF4, OSBPL3, NECAP2, SH2B1, DCTPP1, SNRPD3, CD70, P2RY8, ZC3H15, SPOCK2, UBASH3B, PPIF, YBX1, CDK4, ATP8B4, NFATC1, DMKN, COMMD6, CTC1, TUFM, HTT, SEC61G, PSMA7, MLLT3, MBNL1, CAPN2, FAM3C, IFITM2, SHISA5, RPL7A, ARRB2, SUMF2, ZNF638, ADA2, GEM, CAPZB, SLC27A2, RPF2, RAN, PHIP, GIMAP4, CRTC2, SLC38A1, USP20, SMAD3, DDX17, IL13, ZBTB44, NUP35, BZW2, YWHAG, KRCC1, PAM, CYCS, EHD1, REX1BD, WASHC4, COPRS, GSDMD, EIF3L, RNF44, BCL11B, SNRK, H3-3B, CXCR4, NFE2L3, FOXP3, PYHIN1, UGCG, H1-10, CHD4, HSPH1, GABPB1, SLC2A1, PPWD1, PCBP1, FBRS, IRF8, UFL1, BIN2, VDAC3, ANKRD11, DIMT1, KCNAB2, WAS, TIPE2, RABGAP1L, C1orf56, CAST, AKAP8L, SNTB2, RUNX3, SUGP2, CTPS1, TC2N, MAN1B1, ETF1, STK17A, N4BP2L2, TECPR1, NLRC5, GPR155, RNF213, CCDC86, TNRC6A, TECR, RPL13, PPAN, TNIP1, FLT1, PIK3IP1, C1QBP, TTC3, IFFO1, KRT8, GZMB, ADD3, IFIH1, ZC3H4, SH3BGRL3, PGPEP1, EEF1A1, ANKRD36C, AKNA, SLC1A5, DENND1C, WDR1, PPP1R21, DCLRE1C, CRTAP, HSPA8, BLTP1, USP33, WBP2, LAPTM5, MTPAP, IL10RB, AAK1, PSMB9, CCDC88B, AFAP1L2, PIH1D1, CBX4, CDC42SE2, NAAA, RASGRP1, ATP2A3, PLAU, ANKZF1, IL27RA, RPS18, RPS6KA5, FAM89A, SRM, PTPN18, SYNE3, COG1, UNC119, BCL2, GIMAP8, SKI, POLR1C, SHKBP1, CD3G, PIK3CD, ZNF33A, PTPN22, LASP1, BNIP3L, USP28, PTPN4, ACCS, LYRM7, PDCD4, RFK, MYO1G, RRAS2, AHSA1, GAPDH, LDHA, NDFIP1, NACC1, PTK2B, PTAR1, LRRC8B, C16orf54, STAT1, CCT5, UBASH3A, THEMIS2, EIF4A3, EIF1, GLS, BCL2L1, ARHGAP21, YPEL3, URB1, RNF214, ABR, SLC25A32, NDUFS2, PIK3R5, PPRC1, SELL, YRDC, IL3, TRIM14, GPSM3, DOT1L, OAS3, PBXIP1, WIPF1, DEF6, PSMB8, ST3GAL1, PLEC, RYBP, SERPINB9, PIGT, KBTBD8, CORO7, AIMP2, TXN, ZEB2, RETREG3, NFATC3, RRAGC, ZFP36L2, FXYD5, STK38, MAP4K2, DNASE1, SMOX, RSBN1L, GIMAP6, CD37, TESK1, PPAT, CRLF3, TSC2, TBX21, MRTO4, ZBTB25, PIM3, RPSA, PSMD12, MZF1, STAT5A, SNAP47, TLE5, NDUFAF4, RGS16, TNFRSF25, HELB, PAXX, ERAP1, PFKP, PLEK, MKNK1, SELENOK, ARHGAP9, SLAMF7, IL23A, MAPKAPK2, RHOG, HSP90AB1, RPL18, NETO2, NCEH1, RPL3, MAVS, LRCH3, GTPBP4, LRIG1, TRABD, TSHZ1, LIMD2, MTIF3, ZDHHC12, MR1, CREBRF, DUSP8, ZBP1, RPL23A, PLCG1, TSPAN14, MAP3K3, S100A4, GANAB, CAMK4, PRKCB, CLUH, SOCS1, NPIPB13, ZAP70, TGFBR2, RPL34, SMAD2, SPEN, TGOLN2, ATP1B3, SGK1, PSIP1, MAT2A, CSK, CNN2, TDG, TMEM156, RPS19, TRIM8, TUBA1C, PTRH2, FLNB, SYNE1, NIP7, GMFG, TSLIG3A, FAM107B, NR4A3, DYRK2, IL7R, TIMM10, ATP1B1, NPIPB3, UBA3, CD46, DGLUCY, NAB2, MYC, FGD3, RSRP1, CHCHD2, ERN1, HSPA1L, THEM4, EIF3J, YARS1, RPL27A, NR4A1, DDX3X, ZNF706, GLRX3, CIRBP, CDC42SE1, CMTM3, CASP1, IL18RAP, ANXA6, YBX3, SSR1, MKNK2, MPZL3, CORO1A, MED25, KIAA0040, RNF166, SORL1, TRIM33, CCL1, GIMAP7, KAT2B, UBA7, CBLB, EVL, KDM2A, FASTKD2, ARHGEF2, SYTL1, ZSWIM6, DENND11, DYNLT3, XIRP1, VPS26B, R3HDM4, FASN, DNTTIP2, NINJ1, EMP3, FYB1, RAB27A, UBXN4, CD5, ARL4C, DGCR6L, TMEM88, STARD4, EMP1, PARP10, SIGIRR, CSF1, UGP2, RAB29, CCT4, BIRC3, FOSB, SEPTIN1, RPLP2, NIFK, RPS12, MADD, AHNAK, COG4, LETMD1, PIP5K1B, PGGHG, CIDEB, ALOX5AP, TENT5C, FAM117A, IL12RB2, CD40LG, TM2D3, CD83, APPL2, PA2G4, NAF1, UCHL3, MXD4, FYRD1, TBC1D10C, GIMAP2, RPL31, ORMDL3, BTN3A3, HSD17B12, MINDY2, ETS2, CAPN15, URB2, S100A10, CYFIP2, MAN2C1, PAICS, TYMS, BTBD2, WDR43, MCOLN2, PTTG1IP, RAC2, RPS3A, TGIF1, EPOP, CENPV, RNF19A, HLA-DMA, CTDSP2, RPS4X, PFKL, MYO9B, UBXN1, KCTD7, WIPI2, RPS6KB1, RBM39, POLR2K, STK4, EIF1AX, FASTKD5, ZNF362, EGR3, ITPR1, IER3, POLR3C, HECTD2, ANP32B, NDE1, SLC39A14, EEIG1, TRADD, TIPE1, IL10RA, PHF6, CDC14A, CCDC88C, NIPA2, LGALS8, RANBP1, DKC1, NUCB1, MAP7D1, ZBTB32, RPS27, NFKBIZ, RRAGA, HIF1A, LAT, METTL25B, RNPEPL1, IQSEC1, RETREG2, ANXA2, KIF3B, OGA, SAMD3, IL2, MYBBP1A, ARHGAP1, CHSY1, C11orf68, STK10, SNRPB, MAPRE2, EIF5B, EIF3E, TRIM38, RAB11FIP1, SQSTM1, RPL14, RPL8, MFSD2A, SH3BP5, TXLNG, NCKAP1L, CD59, RGS1, METRNL, PHYKPL, PHLDA2, ENO1, AGER, PCSK7, PPP1R18, APOL3, ERP29, IKZF1, LYAR, EZH1, POMP, TTC9C, IL32, EML4, TAGAP, SPTAN1, DUSP2, NR2C2, AKAP9
